Gene lists read by software from the paper's tables and supplementary files (Rummagene). Names were converted to human gene symbols, whatever the organism studied; row order is not kept.

Genes (13): RCHY1, CDC27, FANCL, UBE2G1, CDC23, UBE2H, PIAS1, DDB2, CUL3, UBE2O, SKP2, SKP1, ANAPC5
Column: srep38215.nxml--Enzyme
Caption: TE/CO after Xoo infection, among them, three showed up-regulated and another one showed down-regulated (**Table 2**)  Candidate ubiquitin ligases encoded by the differentially expressed unitranscripts (DEUs) of Oryza meyeriana in response to Xanthomonas oryzae pv. oryzae infection at the early stageTotalE2UBE2G1UBE2HUBE2OE3Single RING- fingerRCHY1PIAS1FANCLMulti subunit RING- fingerSKP1FBXW1_11SKP2CUL3DDB2APC/CAPC4APC8APC3APC5APC7

Paper: PMC5131272
